Paper: PMC11830781
Source: Rummagene, which extracts columns of genes from supplementary tables. Genes are given as human symbols even where the study used another organism, and not in the table's order.

Column: 41467_2025_57001_MOESM4_ESM.xlsx-Figure_1b-Unnamed_0
Genes (13): PROCR F2RL2 F2R F2 IFNG F3 F2RL1 F2RL3 IL17A F10 PROS1 PROC THBD
